Source: Rummagene, which extracts columns of genes from supplementary tables. Genes are given as human symbols even where the study used another organism, and not in the table's order.

Genes (18): MAOB SELP DGKK DPEP1 AGTR1 BRCA1 NET1 DHRS2 MELK MAP3K5 MMP14 ANXA1 AKR1C3 JUN VRK2 CYP2E1 SMPD3 FOXM1
Column: YRER_A_2433396_SM3337.docx-2-Gene

Paper: PMC11610310
